Paper: PMC6627244 (part 1 of 5)
Gene lists read by software from the paper's tables and supplementary files (Rummagene). Names were converted to human gene symbols, whatever the organism studied; row order is not kept.

Column: EMBJ-38-e101109-s003.xlsx-Table_EV1-Centriolar_satellite_Bait_name
Caption: of the 44 known satellite proteins that localize primarily to satellites (Fig 1A and **Table EV1**)  Table EV1  Click here for additional data file
Genes (26): C2CD3 CCDC138 CCDC22 CCDC57 CCDC92 CDK1 CEP126 CEP350 CEP43 CEP55 CFAP263 DISC1 DZIP1 HAP1 HAUS6 HOOK3 HTT KIZ LRRC49 MCRS1 MED4 ODF2L SDCCAG8 SPAG5 TPGS1 VDAC2

Column: EMBJ-38-e101109-s003.xlsx-Table_EV1-Aliases
Caption: of the 44 known satellite proteins that localize primarily to satellites (Fig 1A and **Table EV1**)  Table EV1  Click here for additional data file
Genes (8): CCNB2 CEP20 CEP290 CEP350 KIZ PIBF1 TBC1D31 WRAP73

Column: EMBJ-38-e101109-s008.xls-TPGS1_raw_data-PreyGene
Caption: with 55 high‐confidence preys, 31 of which are known satellite and/or centrosome proteins (see **Table EV6**)  Table EV6  Click here for additional data file
Genes (1926): AAAS AAR2 AARS1 AASDHPPT ABCB7 ABCD3 ABCE1 ABCF1 ABCF2 ABI1 ABI2 ABLIM1 ABLIM3 ABR ACACA ACACB ACAT1 ACBD3 ACIN1 ACLY ACO2 ACOT1 ACOT2 ACOT7 ACOT9 ACP1 ACSL3 ACTBL2 ACTG1 ACTL6A ACTN4 ACTR1A ACTR1B ACTR2 ACTR3 ADAR ADD1 ADD3 ADRM1 AFDN AFG3L2 AGFG1 AGK AGO2 AGTPBP1 AHCTF1 AHCY AHCYL1 AHNAK AHNAK2 AHSA1 AIMP1 AIMP2 AIP AK2 AKAP1 AKAP11 AKAP12 AKAP8L ALB ALDH18A1 ALDH1A2 ALDH3A2 ALDH7A1 ALDOA ALMS1 ALYREF AMOT ANAPC1 ANAPC16 ANAPC4 ANAPC5 ANAPC7 ANK2 ANK3 ANKHD1-EIF4EBP3 ANKIB1 ANKRD17 ANKRD26 ANKRD28 ANKRD52 ANKS1A ANP32A ANP32E ANXA2 AP1B1 AP2A1 AP2A2 AP2B1 AP2M1 AP2S1 AP3B1 AP3D1 AP3M1 AP3S1 APBB1 APC API5 APRT ARCN1 ARF1 ARF4 ARF5 ARF6 ARFGAP1 ARFGAP2 ARFGAP3 ARFGEF3 ARHGAP21 ARHGAP29 ARHGAP35 ARHGEF2 ARHGEF7 ARL1 ARL2 ARL8B ARPC2 ARPC4 ARPC5 ARPIN-AP3S2 ARRB2 ASCC1 ASCC2 ASCC3 ASNS ATAD1 ATAD3A ATG2B ATP1A1 ATP1B3 ATP2A2 ATP2B1 ATP5F1A ATP5F1B ATP5F1C ATP5MF-PTCD1 ATP5MG ATP5MK ATP5PD ATP5PO ATP6V1A ATP6V1B2 ATP6V1H ATXN10 ATXN2 ATXN2L AURKB BAG2 BAG5 BAIAP2L1 BAZ1A BAZ1B BAZ2A BCAP31 BCAS2 BCCIP BCLAF1 BCR BICD1 BICD2 BID BIRC6 BLTP3B BLVRA BOP1 BRAP BRIX1 BRK1 BSG BTF3 BUB1B BUB3 C10orf88 C1QBP C1orf198 C2CD3 C9orf72 CACYBP CAD CALD1 CALM2 CAMK2D CAMK4 CAMSAP1 CAMSAP2 CAMSAP3 CAND1 CANX CAP1 CAPNS1 CAPRIN1 CAPZA1 CAPZA2 CAPZB CARMIL1 CASK CAST CBR1 CBS CBX1 CBX3 CC2D1A CCAR2 CCDC124 CCDC138 CCDC14 CCDC18 CCDC22 CCDC25 CCDC43 CCDC47 CCDC50 CCDC61 CCDC66 CCDC77 CCDC85C CCDC86 CCDC92 CCNB2 CCP110 CCT2 CCT3 CCT4 CCT5 CCT6A CCT7 CCT8 CD2AP CDC123 CDC16 CDC23 CDC26 CDC27 CDC37 CDC5L CDC73 CDIPT CDK1 CDK2 CDK5 CDK5RAP2 CDK5RAP3 CDKAL1 CDKN2A CDV3 CEBPZ CENPE CENPV CEP120 CEP128 CEP135 CEP152 CEP162 CEP164 CEP170 CEP170B CEP192 CEP20 CEP290 CEP295 CEP350 CEP43 CEP44 CEP55 CEP57L1 CEP63 CEP72 CEP85 CEP85L CEP89 CEP95 CEP97 CFAP20 CFAP36 CFL1 CHAMP1 CHCHD3 CHD4 CHERP CHMP2B CHMP5 CHORDC1 CHTOP CIAPIN1 CIP2A CIRBP CKAP2 CKAP4 CKAP5 CKB CLIC1 CLINT1 CLIP1 CLMN CLNS1A CLPP CLPTM1L CLPX CLTC CMAS CMBL CNDP2 CNN2 CNN3 CNOT1 CNOT10 CNOT11 CNOT12 CNOT2 CNOT3 CNOT7 CNOT9 CNP CNTLN CNTROB COASY COG1 COG5 COG6 COG7 COMMD1 COMMD2 COMMD3 COMMD8 COPA COPB1 COPB2 COPE COPG1 COPG2 COPS2 COPS3 COPS4 COPS5 COPS7A COPS8 COPZ1 CORO1B CORO1C COX4I1 CPAP CPNE1 CPNE3 CPNE8 CPOX CPSF1 CPSF2 CPSF3 CPSF6 CPVL CRK CRKL CRYBG3 CS CSDE1 CSE1L CSNK1A1 CSNK1D CSNK1E CSNK2A1 CSNK2A2 CSNK2B CSPP1 CSRP2 CSTB CSTF2T CSTPP1 CTBP2 CTCF CTNNA1 CTNNAL1 CTNNB1 CTNND1 CTPS1 CTTN CUL1 CUL3 CUL4A CYB5B CYFIP1 CYFIP2 CYLD DAD1 DAP3 DARS1 DARS2 DAZAP1 DBN1 DBNL DBT DCAF7 DCP1A DCP1B DCTN1 DCTN2 DCTPP1 DCXR DDB1 DDOST DDX1 DDX10 DDX17 DDX18 DDX20 DDX21 DDX23 DDX24 DDX27 DDX39A DDX39B DDX3X DDX46 DDX47 DDX5 DDX50 DDX52 DDX54 DDX6 DEK DENND4C DEPDC1B DERL1 DGKH DHFR DHPS DHX15 DHX16 DHX29 DHX30 DHX35 DHX36 DHX40 DHX9 DIAPH1 DIAPH3 DICER1 DIMT1 DIP2A DIS3 DIS3L DKC1 DLAT DLD DLG1 DLG5 DLGAP5 DNAAF10 DNAJA1 DNAJA2 DNAJA3 DNAJB1 DNAJB6 DNAJC11 DNAJC13 DNAJC2 DNAJC7 DNM1L DNM2 DNMBP DNMT1 DOCK4 DOCK7 DOLPP1 DOP1B DPM1 DPY30 DPYSL2 DPYSL3 DPYSL4 DPYSL5 DRG1 DRG2 DSG2 DSP DST DTNA DTNB DUT DVL1 DVL2 DVL3 DYNC1H1 DYNC1I2 DYNC1LI1 DYNLL2 DZIP3 EBNA1BP2 EBP ECD ECH1 ECHS1 ECPAS EDC3 EDC4 EEF1A1 EEF1A2 EEF1B2 EEF1D EEF1E1 EEF1G EEF2 EFHD1 EFHD2 EFTUD2 EGLN1 EHBP1 EIF2A EIF2AK2 EIF2B3 EIF2S1 EIF2S2 EIF2S3 EIF3A EIF3B EIF3CL EIF3D EIF3E EIF3F EIF3G EIF3H EIF3I EIF3K EIF3L EIF3M EIF4A1 EIF4A2 EIF4A3 EIF4B EIF4E EIF4E2 EIF4ENIF1 EIF4G1 EIF4G2 EIF4G3 EIF5 EIF5A EIF5B EIF6 ELAC2 ELAVL1 ELOC ELP1 ELP4 ELP5 ELP6 EMD EMG1 EML4 ENAH ENO1 ENTR1 EPB41 EPB41L2 EPB41L3 EPHA2 EPPK1 EPRS1 EPS15 EPS15L1 ERBIN ERC1 ERCC6L ERLIN1 ERLIN2 ESPL1 ESRRA ESYT1 ESYT2 ETF1 ETFA EWSR1 EXOC4 EXOSC10 EXOSC2 EXOSC3 EXOSC4 EXOSC6 EXOSC7 EZR FAF2 FAM114A2 FAM184A FAM193A FAM91A1 FANCI FAR1 FARP1 FARSA FARSB FASN FBL FBXO30 FEN1 FERMT2 FHL1 FIP1L1 FKBP4 FKBP8 FLII FLNA FLNB FLOT1 FLOT2 FMR1 FTO FTSJ3 FUBP3 FUS FXR1 FXR2 G3BP1 G6PD GAK GANAB GAPDH GAPVD1 GAR1 GARRE1 GART GATAD2B GATD3 GCN1 GEMIN4 GEMIN5 GEMIN7 GEN1 GFPT1 GGCT GID8 GIGYF1 GIGYF2 GIT1 GLE1 GLMN GLO1 GLRX3 GLUD1 GLYR1 GMNN GMPS GNAI2 GNAS GNB1 GNB1L GNL2 GNL3 GNPAT GOLGA3 GOLGA5 GOLPH3 GORASP2 GPATCH1 GPHN GRIP1 GRSF1 GRWD1 GSPT1 GSR GSTM3 GTF2I GTF3C5 GTPBP1 GTPBP4 GTSE1 H1-0 H1-10 H1-2 H1-3 H2AC1 H2AZ1 H2AZ2 H2BC3 H2BC5 H3C7 H4C11 HACD3 HADHA HADHB HAT1 HAUS1 HAUS2 HAUS3 HAUS4 HAUS5 HAUS6 HAUS7 HAUS8 HBS1L HCFC1 HDAC1 HDAC2 HDAC5 HDDC2 HDGF HDLBP HEATR1 HECTD1 HERC2 HGS HINT1 HK1 HLA-A HLCS HM13 HMGA1 HMMR HNRNPA0 HNRNPA1 HNRNPA2B1 HNRNPA3 HNRNPAB HNRNPC HNRNPD HNRNPDL HNRNPF HNRNPH1 HNRNPH2 HNRNPH3 HNRNPK HNRNPL HNRNPLL HNRNPM HNRNPR HNRNPU HNRNPUL1 HNRNPUL2 HOOK3 HP1BP3 HPRT1 HRAS HSD17B10 HSD17B12 HSD17B4 HSP90AA1 HSP90AB1 HSP90B1 HSPA1B HSPA4 HSPA4L HSPA5 HSPA6 HSPA8 HSPA9 HSPBP1 HSPD1 HSPH1 HUWE1 HYOU1 IARS1 IBTK IDH2 IDH3B IFIT5 IFT20 IFT22 IFT46 IFT56 IFT57 IFT74 IFT81 IGF2BP1 IGF2BP2 IGF2BP3 ILF2 ILF3 IMMT IMPDH2 INF2 INPPL1 IPO11 IPO4 IPO5 IPO7 IPO8 IPO9 IQCB1 IQGAP1 IRAK1 IRS4 ISCA1 ISOC2 ISYNA1 ITPRID2 ITSN1 JMJD1C JPT1 JUP KANK2 KARS1 KAT7 KATNA1 KATNB1 KCTD12 KDELR1 KDM1A KEAP1 KHDRBS1 KHSRP KIAA0586 KIAA0753 KIAA1217 KIAA1328 KIAA1671 KIDINS220 KIF11 KIF14 KIF1C KIF22 KIF23 KIF2A KIF4A KIF5B KIF7 KIFBP KIZ KLC1 KLC2 KNL1 KNSTRN KNTC1 KPNA2 KPNA3 KPNA5 KPNB1 KRT1 KRT10 KRT18 KRT19 KRT2 KRT5 KRT6B KRT8 KRT9 KTN1 LANCL1 LANCL2 LARP1 LARP1B LARP4 LARP4B LARP7 LARS1 LAS1L LBR LCA5 LDHA LDHB LENG8 LIMA1 LIMCH1 LIMD1 LLGL1 LMNA LMNB1 LMNB2 LONP1 LPP LRBA LRPPRC LRRC40 LRRC41 LRRC47 LRRC49 LRRC59 LRRCC1 LRRFIP1 LRRFIP2 LRWD1 LSG1 LSM12 LSM14A LSM14B LUC7L2 LUC7L3 LUZP1 LYAR LZTS2 MACF1 MACROH2A1 MACROH2A2 MAD2L2 MAGED1 MAGED2 MAP1B MAP2 MAP2K1 MAP4 MAP4K4 MAP7D3 MAPRE1 MAPRE2 MARK2 MARK3 MAT2A MAT2B MATR3 MAVS MBD3 MCCC1 MCCC2 MCM2 MCM3 MCM4 MCM5 MCM6 MCM7 MCTS1 MDC1 MED4 MGA MIB1 MIB2 MICAL3 MICOS13 MINDY3 MIS18A MIS18BP1 MKI67 MLEC MLF2 MOCS2 MOGS MON2 MPHOSPH9 MRE11 MRPL37 MRPL39 MRPL41 MRPL43 MRPS2 MRPS21 MRPS23 MRPS24 MRPS27 MRPS5 MRPS6 MRTFB MRTO4 MSH2 MSH6 MT-CO2 MTA1 MTA2 MTCH2 MTCL2 MTDH MTHFD1 MTMR1 MTMR6 MTMR9 MTPN MTR MTREX MYBBP1A MYH10 MYH9 MYL12B MYL6 MYO1B MYO1C MYO1D MYO6 N4BP2 NAA10 NAA15 NACA NAE1 NAMPT NAP1L1 NAP1L4 NARS1 NASP NAT10 NAV1 NBN NBR1 NCAPD2 NCAPG NCAPH NCK1 NCK2 NCKAP1 NCKAP5L NCLN NDC1 NDC80 NDRG1 NDUFA10 NDUFA12 NDUFA13 NDUFA5 NDUFA9 NDUFS1 NDUFS2 NDUFS3 NDUFV2 NEDD1 NEK4 NEK9 NELFB NELFCD NEMP1 NEURL4 NF1 NFKB1 NHLRC2 NIFK NIN NIP7 NIPBL NISCH NKRF NME1 NME1-NME2 NME4 NME7 NMT1 NNT NOC2L NOC3L NOL10 NOL11 NOL6 NOL9 NOLC1 NONO NOP16 NOP2 NOP56 NOP58 NPEPPS NPLOC4 NPM1 NPM3 NRBF2 NSA2 NSDHL NSF NSFL1C NSUN2 NT5C2 NT5DC2 NUBP2 NUCLEOLIN NUDC NUDCD2 NUDCD3 NUDT21 NUFIP2 NUMA1 NUMB NUMBL NUP107 NUP133 NUP153 NUP155 NUP160 NUP188 NUP205 NUP214 NUP50 NUP54 NUP58 NUP62 NUP85 NUP88 NUP93 NUP98 NXF1 OAT OCRL ODF2 ODF2L OFD1 OGA OGT OIP5 OLA1 ORC2 ORC5 OSBPL11 OSBPL8 OSBPL9 OTUB1 P4HB PA2G4 PABPC1 PABPC4 PABPN1 PAICS PAIP1 PAK2 PAK4 PALD1 PALLD PALM2AKAP2 PALS1 PAN2 PAN3 PARD3 PARK7 PARP1 PASK PATJ PATL1 PAXBP1 PC PCBP1 PCBP2 PCCA PCCB PCM1 PCMT1 PCNA PCNT PDAP1 PDCD11 PDCD4 PDCD5 PDCD6 PDCD6IP PDCL PDHB PDIA3 PDIA4 PDIA6 PDLIM1 PDLIM5 PDRG1 PDS5A PDXDC1 PDZD8 PDZRN3 PEAK1 PEF1 PES1 PEX14 PEX19 PEX5 PFAS PFDN2 PFDN5 PFDN6 PFKL PFKM PFKP PFN1 PFN2 PGAM1 PGAM5 PGD PGRMC1 PGRMC2 PHACTR4 PHB1 PHB2 PHGDH PHIP PHKB PHLDB2 PI4KA PIBF1 PICALM PIH1D1 PIK3C2A PIK3C3 PIK3R1 PIK3R2 PIK3R4 PIP4K2A PIP4K2C PJA2 PKM PKN2 PKP2 PLEKHA1 PLEKHA5 PLEKHG1 PLEKHG3 PLIN3 PLK1 PLOD1 PLRG1 PLS1 PLS3 PMPCB PNN PNP POLD1 POLDIP2 POLDIP3 POLR1C POLR2A POLR2B POLR2C POLR2E POLR2H POLR3A PPA1 PPA2 PPAN-P2RY11 PPAT PPFIA1 PPFIA3 PPFIBP1 PPIA PPIH PPIL1 PPM1G PPP1CA PPP1CC PPP1R10 PPP1R9B PPP2CA PPP2R1A PPP2R2A PPP2R3A PPP2R5D PPP6C PPP6R1 PPP6R2 PPP6R3 PRAF2 PRDX1 PRDX2 PRDX3 PRDX4 PRDX5 PRDX6 PREB PRKAA1 PRKACA PRKAG1 PRKAR2A PRKCB PRKCI PRKCSH PRKDC PRKRA PRMT1 PRMT3 PRMT5 PRMT7 PRPF19 PRPF31 PRPF4 PRPF40A PRPF6 PRPF8 PRPS1 PRPS2 PRRC2A PRRC2C PRUNE1 PSAT1 PSD3 PSIP1 PSMA4 PSMC1 PSMC2 PSMC3 PSMC4 PSMC5 PSMC6 PSMD1 PSMD11 PSMD12 PSMD13 PSMD14 PSMD2 PSMD3 PSMD4 PSMD6 PSMD7 PSMD9 PSME2 PSME3 PSPC1 PTBP1 PTBP2 PTGES3 PTPN1 PTPN11 PTPN13 PTPN14 PUF60 PUM3 PUS1 PWP2 PXN PYCR2 PYGL PYM1 QKI RAB10 RAB11B RAB11FIP1 RAB13 RAB14 RAB18 RAB1A RAB1B RAB21 RAB2A RAB35 RAB3GAP1 RAB3GAP2 RAB3IP RAB5A RAB5C RAB6A RAB7A RAB8A RAB9A RABEP1 RABGAP1 RABL6 RAC1 RACK1 RAD50 RAE1 RAI14 RALGAPA1 RALY RAN RANBP1 RANBP2 RANBP3 RANGAP1 RAP1A RAP1B RAP2C RAPGEF6 RAPH1 RARS1 RASAL2 RASSF8 RAVER1 RBBP4 RBBP7 RBM14 RBM14-RBM4 RBM15 RBM17 RBM25 RBM27 RBM28 RBM34 RBM39 RBMX RBSN RCC1 RCC2 RCN2 RCOR1 RECQL RELA RELCH REPS1 REXO4 RFC2 RFC4 RFC5 RFLNB RGPD6 RHEB RHOA RHOT2 RIF1 RINT1 RNF2 RNPS1 RPA1 RPA2 RPAP2 RPAP3 RPF2 RPGRIP1L RPL10 RPL10A RPL11 RPL12 RPL13 RPL13A RPL14 RPL15 RPL17 RPL18 RPL18A RPL19 RPL21 RPL22 RPL23 RPL23A RPL24 RPL26 RPL27 RPL27A RPL28 RPL3 RPL30 RPL31 RPL32 RPL34 RPL35 RPL35A RPL36 RPL38 RPL4 RPL5 RPL6 RPL7 RPL7A RPL7L1 RPL8 RPL9 RPLP0 RPLP2 RPN1 RPN2 RPP25L RPP30 RPRD1B RPRD2 RPS10 RPS10-NUDT3 RPS11 RPS12 RPS13 RPS14 RPS15 RPS15A RPS16 RPS17 RPS18 RPS19 RPS2 RPS20 RPS21 RPS23 RPS24 RPS25 RPS26 RPS27 RPS27A RPS28 RPS3 RPS3A RPS4X RPS5 RPS6 RPS6KA1 RPS6KC1 RPS7 RPS8 RPS9 RPSA RRM1 RRM2 RRP1 RRP12 RRP15 RRP1B RRP8 RRS1 RSL1D1 RTCB RTN4 RTRAF RUVBL1 RUVBL2 SAE1 SAFB SAFB2 SAMD9 SANBR SAP18 SAR1A SARS2 SART1 SART3 SASS6 SCAMP3 SCFD1 SCIN SCLT1 SCML2 SCRIB SCYL2 SCYL3 SDCBP SDHB SDR39U1 SEC11A SEC16A SEC22B SEC23A SEC23IP SEC24A SEC24C SEC61A1 SEC61G SEC63 SECISBP2 SENP3 SEPTIN11 SEPTIN6 SEPTIN7 SEPTIN8 SEPTIN9 SERBP1 SERPINH1 SET SETDB1 SF1 SF3A1 SF3A2 SF3A3 SF3B1 SF3B2 SF3B3 SF3B4 SF3B6 SFPQ SFXN1 SH3D19 SH3GL1 SH3GLB2 SHCBP1 SHKBP1 SHMT2 SHTN1 SIN3A SIPA1L1 SIPA1L2 SIPA1L3 SKA1 SKA2 SKA3 SKP1 SLC16A1 SLC1A5 SLC25A1 SLC25A10 SLC25A11 SLC25A13 SLC25A17 SLC25A3 SLC25A4 SLC25A5 SLC25A6 SLC2A1 SLC3A2 SLC4A7 SLK SLMAP SLTM SMAP1 SMARCA1 SMARCA4 SMARCA5 SMARCC1 SMARCC2 SMC1A SMC2 SMC3 SMC4 SMCHD1 SMCR8 SMG5 SMG7 SMN2 SMNDC1 SNAP23 SNAP29 SND1 SNRNP200 SNRNP40 SNRNP70 SNRPA SNRPA1 SNRPB2 SNRPD1 SNRPD2 SNRPD3 SNRPE SNRPF SNRPG SNRPN SNTB1 SNTB2 SNU13 SNX1 SNX2 SNX4 SNX9 SON SPAG5 SPAG9 SPART SPATA24 SPATS2 SPC24 SPC25 SPCS3 SPICE1 SPTAN1 SPTBN1 SQSTM1 SREK1 SRM SRP14 SRP54 SRP68 SRP72 SRPK1 SRPK2 SRPRA SRPRB SRRM1 SRRM2 SRRT SRSF1 SRSF10 SRSF3 SRSF4 SRSF7 SRSF9 SSB SSR4 SSRP1 SSX2IP ST13 STAG2 STAM STAM2 STAT1 STAT3 STAU1 STEEP1 STIM1 STIP1 STK24 STK26 STK3 STK38 STK39 STMN1 STOML2 STRAP STRBP STRN STRN3 STRN4 STT3A STT3B STUB1 STXBP4 SUGP2 SUGT1 SULT1A1 SUMO1 SUN1 SUPT16H SUPT5H SURF4 SVIL SYAP1 SYNCRIP SYNE2 SYNJ1 SYNJ2 SYNRG TAB1 TACC1 TACC2 TACC3 TAF15 TAF7 TAGLN2 TANC1 TANGO6 TARBP1 TARDBP TARS1 TARS2 TASOR TBC1D15 TBC1D19 TBC1D31 TBC1D8 TBCB TBCE TBK1 TBKBP1 TBL3 TCF20 TCHP TCOF1 TCP1 TDRD3 TECR TELO2 TES TEX10 TEX2 TEX9 TFCP2 TFDP1 TFIP11 THEM6 THNSL2 THOC2 THRAP3 TIMM23 TIMM44 TIMM50 TIPRL TJP1 TJP2 TLN1 TMED10 TMED2 TMEM33 TMOD3 TMPO TNIK TNIP1 TNPO1 TNPO3 TNRC6A TNRC6B TOMM22 TOMM34 TOMM40 TOP1 TOP2A TOP2B TOP3B TOR1AIP1 TOX4 TP53 TP53BP2 TPD52 TPD52L2 TPGS2 TPM3 TPP1 TPP2 TPR TPX2 TRA2B TRAP1 TRIM25 TRIM27 TRIM28 TRIM36 TRIM37 TRIM56 TRIM9 TRIO TRIP13 TRIP6 TRMT10C TRMT1L TRRAP TSC1 TSFM TSG101 TSLIG3A TSR1 TTC1 TTC12 TTC28 TTF2 TTK TTLL1 TTLL12 TTLL5 TUBA1A TUBA1B TUBA1C TUBB TUBB2B TUBB4B TUBB6 TUBG1 TUBGCP2 TUBGCP3 TUFM TWF1 TXLNA TXLNG TXN TXNDC12 TXNDC5 TXNDC9 TXNL1 TYMS U2AF1 U2AF2 U2SURP UBA1 UBA2 UBAP2 UBAP2L UBB UBE2D3 UBE2E2 UBE2I UBE2L3 UBE2O UBFD1 UBLCP1 UBR4 UBXN4 UBXN6 UCHL1 UCKL1 UFC1 UFL1 UGGT1 UHRF1 UNC45A UNK UPF1 UQCR10 UQCRC1 UQCRC2 URB1 URI1 USO1 USP10 USP14 USP15 USP39 USP5 USP54 USP7 USP9X UTP18 UTP25 UTRN VAMP3 VANGL1 VAPA VAPB VARS1 VBP1 VCL VCP VCPIP1 VDAC1 VDAC2 VDAC3 VEZT VIM VIRMA VPS13C VPS35 VPS37A VPS45 VPS50 VRK1 WARS1 WASF2 WASHC1 WASHC2C WASHC4 WASHC5 WDCP WDR11 WDR18 WDR26 WDR3 WDR33 WDR36 WDR41 WDR45 WDR6 WDR62 WDR77 WDR82 WDR83 WDR90 WIPI2 WNK1 WRAP73 WWOX XIAP XPO1 XPO5 XPO7 XPOT XRCC5 XRCC6 XRN1 XRN2 YARS1 YBX1 YBX3 YES1 YKT6 YTHDC2 YTHDF1 YTHDF2 YWHAB YWHAE YWHAG YWHAH YWHAQ YWHAZ ZBTB33 ZC3H15 ZC3H7A ZC3HAV1 ZCCHC8 ZFR ZFYVE16 ZNF207 ZNF318 ZNF326 ZNF598 ZNRD2 ZW10 ZYX

Column: EMBJ-38-e101109-s008.xls-High_confidence_hits-Gene; EMBJ-38-e101109-s008.xls-pie_chart_data-Gene
Caption: with 55 high‐confidence preys, 31 of which are known satellite and/or centrosome proteins (see **Table EV6**)  Table EV6  Click here for additional data file
Genes (55): ANKRD26 C2CD3 CCDC138 CCDC14 CCDC18 CCDC61 CCDC66 CCDC77 CEP128 CEP131 CEP135 CEP152 CEP162 CEP20 CEP290 CEP295 CEP350 CEP55 CEP63 CEP72 CEP85 CEP97 CSPP1 DLG5 HAUS1 HAUS3 HAUS4 HAUS5 HAUS6 HAUS7 IFT22 IFT74 KIAA0753 KIF7 MED4 MIB1 MPHOSPH9 NCKAP5L NME7 ODF2 ODF2L OFD1 PCM1 PCNT PDZRN3 PIBF1 PPFIA1 SPATA24 SPICE1 SSX2IP TBC1D31 TCHP TEX9 TTLL5 WRAP73

Column: EMBJ-38-e101109-s011.xlsx-BBS4-Prey
Caption: that interactions between baits and most satellite preys are maintained in both conditions (see **Table EV9**)  Table EV9  Click here for additional data file
Genes (96): AIP ANKRD26 ATAT1 BBS1 BBS2 BBS5 BBS7 BBS9 BTF3L4 C2CD3 CACYBP CC2D1A CCDC138 CCDC14 CCDC18 CCDC22 CCDC61 CCDC66 CCDC77 CCP110 CENPH CEP162 CEP192 CEP290 CEP350 CEP55 CEP72 CEP85 CEP97 CHORDC1 CIP2A CNDP2 COMMD2 CPAP CSPP1 CUL3 CYLD DNAAF10 DNAAF2 DYNLL2 EIF4ENIF1 FKBP4 GLMN HAUS1 HAUS2 HAUS3 HAUS4 HAUS5 HAUS6 HAUS7 HAUS8 HECTD1 HOOK3 HSP90AA1 HSP90AB1 HSPH1 IFT74 KIAA0753 KIF7 KIFBP KIZ KLHL8 LUZP1 LZTFL1 LZTS2 MED4 MPHOSPH9 NCKAP5L NDC80 NME7 NUDC NUDCD2 NUDCD3 OFD1 PCM1 PCNT PIBF1 PIH1D1 PPP5C RPAP3 SPATA24 SPICE1 SSX2IP ST13 STIP1 SUGT1 TBC1D31 TCHP TTC1 TTC4 TTC8 TTLL5 TXLNA UNC45A URI1 WRAP73

Column: EMBJ-38-e101109-s011.xlsx-CCDC14-Prey
Caption: that interactions between baits and most satellite preys are maintained in both conditions (see **Table EV9**)  Table EV9  Click here for additional data file
Genes (137): ALMS1 ANKRD26 ARHGEF6 ARHGEF7 BBS4 BBS7 BICD1 BICD2 C19orf44 C2CD3 CCDC138 CCDC18 CCDC22 CCDC61 CCDC66 CCDC77 CCNB2 CCP110 CDC123 CDK5RAP2 CEP120 CEP128 CEP135 CEP152 CEP162 CEP164 CEP192 CEP20 CEP290 CEP295 CEP350 CEP55 CEP57L1 CEP63 CEP72 CEP85 CEP85L CEP89 CEP95 CEP97 CNTROB COMMD2 COMMD3 CPAP CSNK1D CSNK1E CSPP1 CYLD DLG5 DRC4 ENTR1 FAM184A FAM193A GIGYF1 GIT1 GIT2 HAUS1 HAUS2 HAUS3 HAUS4 HAUS5 HAUS6 HAUS7 HAUS8 IFFO1 IFT22 IFT56 IFT57 IFT74 IFT81 KDELR1 KIAA0753 KIAA1328 KIAA1671 KIF7 KIZ KNSTRN LRRCC1 LUZP1 LZTS2 MAD2L2 MAGED1 MED4 MIB1 MIB2 MIS18BP1 MPHOSPH9 NCKAP5L NCKIPSD NDC80 NIN NME7 NUF2 ODF2 ODF2L OFD1 PASK PCM1 PCNT PDZRN3 PIBF1 PLEKHG1 PLK4 POC5 RPGRIP1L SACK1H SANBR SAV1 SCLT1 SIPA1L2 SPAG5 SPATA2 SPATA24 SPICE1 SSX2IP STIL STXBP4 TBC1D19 TBC1D31 TBK1 TBKBP1 TCHP TELO2 TEX9 TNRC6A TPGS2 TRIM27 TRIM37 TRIM56 TTK TTLL1 TTLL5 TXLNA USP54 WDCP WDR90 WRAP73

Column: EMBJ-38-e101109-s011.xlsx-CEP131-Prey
Caption: that interactions between baits and most satellite preys are maintained in both conditions (see **Table EV9**)  Table EV9  Click here for additional data file
Genes (45): CCDC138 CCDC14 CCDC18 CCDC66 CCDC77 CCP110 CEP162 CEP192 CEP20 CEP290 CEP350 CEP43 CEP72 CEP97 CPAP CSNK1E CSPP1 CYLD ENTR1 FBXO22 GPATCH1 HAUS3 HAUS4 HAUS5 HAUS6 HAUS7 HAUS8 KIAA0753 KIAA1671 LUZP1 MED4 MIB1 MPHOSPH9 NME1 OFD1 PCM1 PEF1 PIBF1 PLEKHG1 RPL19 SSX2IP TBC1D31 TCHP TEX9 WRAP73

Column: EMBJ-38-e101109-s011.xlsx-CEP290-Prey
Caption: that interactions between baits and most satellite preys are maintained in both conditions (see **Table EV9**)  Table EV9  Click here for additional data file
Genes (30): ACO2 ANXA11 CCDC138 CCDC14 CCDC77 CCP110 CEP104 CEP162 CEP192 CEP350 CEP72 CEP97 CFAP410 CSPP1 FTO GPATCH1 IQCB1 ISOC1 KIAA0753 MED4 MIF MPHOSPH9 NEK1 NME7 OFD1 PCM1 PIBF1 SPATA24 SSX2IP TBC1D31

Column: EMBJ-38-e101109-s011.xlsx-MIB1-Prey
Caption: that interactions between baits and most satellite preys are maintained in both conditions (see **Table EV9**)  Table EV9  Click here for additional data file
Genes (108): ADGRL2 AGO2 AHCY ANKRD26 AP2A1 AP2A2 AP2M1 ARHGAP35 BRCC3 CABLES1 CCDC138 CCDC14 CCDC18 CCDC77 CCP110 CENPC CEP162 CEP290 CEP350 CEP55 CEP72 CEP97 CISD2 COASY CSPP1 CTNND1 CUL4A CUL4B CYLD DSG2 E2F3 E2F4 E2F5 E2F6 EFNB1 EPB41L5 EPS15 EWSR1 FCHO2 FIBP GPRIN3 GPX1 IRS4 ITSN1 JUP KCNB2 KIAA0753 KIF14 KIF7 KMT5B LUZP1 MACO1 MAP3K7 MED4 MFAP1 MIOS MIS18BP1 N4BP1 N4BP2 NBR1 NME1 OFD1 PALLD PARD3 PCM1 PDZD11 PEG10 PIBF1 PIK3C2B PIK3R1 PITRM1 PLEKHA5 PLK4 PRDX1 PRPF38A RBMX RBX1 RNPEP RRS1 SCAPER SLC39A10 SLC4A7 SNX19 SPATA2 SQSTM1 SSX2IP ST7 STIL SYNJ2 TAB1 TAB2 TBC1D31 TBC1D5 TCHP TDRD3 TFDP1 TNRC6A TNRC6B TOP3B TP53BP2 TXN USP9X VANGL1 WDR6 XPO5 YTHDC2 ZBTB10 ZCCHC3

Column: EMBJ-38-e101109-s011.xlsx-OFD1-Prey
Caption: that interactions between baits and most satellite preys are maintained in both conditions (see **Table EV9**)  Table EV9  Click here for additional data file
Genes (184): ADSL AIP ALMS1 AMOT AMOTL1 ANKRD26 AP2S1 ARHGAP29 AURKA BAIAP2L1 BBS2 BBS7 BICD1 BICD2 C2CD3 CACYBP CAMSAP1 CAMSAP3 CCDC138 CCDC14 CCDC18 CCDC22 CCDC57 CCDC66 CCDC77 CCHCR1 CCNA2 CCNB2 CDC37 CDK5RAP2 CENPF CEP128 CEP135 CEP152 CEP162 CEP164 CEP170B CEP192 CEP20 CEP290 CEP295 CEP350 CEP43 CEP55 CEP63 CEP72 CEP85 CEP85L CEP89 CEP97 CNDP2 CNTLN CNTRL CNTROB COMMD2 COMMD3 CORO7 CPAP CSPP1 CTBP1 CTNNAL1 CYLD DBT DDX19A DLG5 DNAAF10 DNAJC7 DVL2 DYNLL2 EIF4EBP1 ENTR1 ERC1 FAM184A FBF1 FN3KRP GIGYF1 GPATCH1 GRIPAP1 HAUS1 HAUS2 HAUS3 HAUS4 HAUS5 HAUS6 HAUS7 HAUS8 HDAC9 HSPBP1 IFT172 IFT56 IFT57 IFT74 IFT81 KIAA0753 KIAA1671 KIF15 KIF7 KIFBP KIZ KNSTRN LPCAT1 LRRCC1 LZTS2 MAPK6 MCTS1 MED4 MIB1 MIB2 MIPOL1 MPHOSPH9 MTPN N4BP2 NAV1 NBR1 NCKAP5L NCS1 NDC80 NEDD1 NELFB NELFCD NIN NINL NIPSNAP2 NME7 NUDCD2 NUDCD3 NUF2 ODF2L PANK4 PCM1 PCNT PDZRN3 PGLS PIBF1 PLEKHG1 PLK4 PLPBP POC5 RAD50 RINT1 RPGRIP1L RRAGC SCLT1 SDCCAG8 SHCBP1 SIPA1L1 SIPA1L2 SIPA1L3 SMAP2 SPAG1 SPAG5 SPATA24 SPICE1 SSX2IP STIP1 STXBP4 SUGT1 SYNM TAMM41 TBC1D31 TBK1 TBKBP1 TCHP TEX9 TMOD3 TNIP1 TNRC6A TP53 TP53BP2 TRAF7 TRIM37 TRIM56 TTC1 TTC4 TTLL5 TXLNA UBR4 UNC45A USP54 VPS33B VPS37A WDCP WDR90 WRAP73

Column: EMBJ-38-e101109-s011.xlsx-PCM1-Prey
Caption: that interactions between baits and most satellite preys are maintained in both conditions (see **Table EV9**)  Table EV9  Click here for additional data file
Genes (204): ANKRD26 AURKA BICD1 BICD2 C10orf88 C2CD3 CAMSAP1 CAMSAP2 CAMSAP3 CC2D1A CCDC112 CCDC138 CCDC14 CCDC18 CCDC22 CCDC57 CCDC61 CCDC66 CCDC77 CCDC92 CCDC93 CCHCR1 CCNB1 CCNB2 CCP110 CDK5RAP2 CDR2L CENPE CENPF CEP104 CEP112 CEP120 CEP128 CEP135 CEP152 CEP162 CEP164 CEP170B CEP192 CEP20 CEP290 CEP295 CEP350 CEP55 CEP57L1 CEP63 CEP72 CEP78 CEP85 CEP85L CEP89 CEP95 CEP97 CKAP2 CKAP2L CNTLN CNTRL COMMD2 COMMD3 CPAP CSNK1A1 CSNK1D CSNK1E CSPP1 CYLD DAPK3 DBT DHX35 DIAPH3 DLG5 DRC4 DSP DZIP1 ENTR1 ERC1 FAM184A FAM184B FAM193A GCC2 GEN1 GIGYF1 GOLGA2 GOPC GPATCH1 GTSE1 HAUS1 HAUS2 HAUS3 HAUS4 HAUS5 HAUS6 HAUS7 HAUS8 HERC2 HMMR HOOK3 IFT172 IFT20 IFT22 IFT46 IFT54 IFT56 IFT57 IFT74 IFT81 KIAA0586 KIAA0753 KIAA1217 KIAA1328 KIAA1671 KIF14 KIF15 KIF20A KIF2C KIF7 KIZ KNSTRN LATS2 LCA5 LMO7 LRRCC1 LRRFIP2 LUZP1 LZTS2 MAGED1 MAP7D3 MCM10 MED29 MED4 MIB1 MIB2 MIS18BP1 MPHOSPH9 MYH10 NAV1 NCKAP5L NDC80 NEDD1 NEURL4 NIN NME7 NPHP4 NUF2 NYNRIN ODF2 ODF2L OFD1 OIP5 PCNT PDZRN3 PIBF1 PLEKHG1 PLK1 PLK4 POC5 PPFIA1 PUSL1 QKI RGPD8 RPGRIP1L SAMD4B SASS6 SCAPER SCLT1 SECISBP2 SECISBP2L SENP2 SGPL1 SMAP2 SMG5 SMG7 SMTNL2 SPAG5 SPATA24 SPATS2 SPATS2L SPC25 SPICE1 SRGAP2 SSX2IP STXBP4 TANC1 TBC1D31 TCHP TEX9 TNIP1 TNRC6A TOGARAM1 TOP3B TP53BP2 TRIM27 TRIM56 TSG101 TTC3 TTF2 TTK TTLL4 TTLL5 TXLNA TXLNG USP54 WDR90 WRAP73 XRN1

Column: EMBJ-38-e101109-s004.xlsx-Raw_data-satellite_proteome-Bait
Caption: This analysis identified 2113 proximity interactions (PxIs) with 660 unique human proteins (**Table EV2**)  Table EV2  Click here for additional data file
Genes (22): BBS4 CCDC112 CCDC13 CCDC14 CCDC18 CCDC66 CEP131 CEP20 CEP290 CEP63 CEP72 CFAP53 CSTPP1 KIAA0753 MIB1 OFD1 PCM1 PIBF1 SSX2IP TBC1D31 TEX9 WRAP73

Column: EMBJ-38-e101109-s004.xlsx-Unique_preys-Prey_Gene; EMBJ-38-e101109-s006.xlsx-comparison_details-PreyGenes-this_study
Caption: This analysis identified 2113 proximity interactions (PxIs) with 660 unique human proteins (**Table EV2**)  Table EV2  Click here for additional data file
Genes (657): AASDHPPT ACO2 ADD2 ADGRL2 AGO1 AGO2 AHI1 AIP AKAP11 AKTIP ALDH9A1 ALG13 ALMS1 AMER1 AMOT AMOTL1 ANKRD26 ANKRD28 ANKRD52 ANKS3 ANXA11 AP2A1 AP2A2 AP2M1 APC AQR ARHGAP35 ARHGEF6 ARHGEF7 ARID1B ARID3A ARID5B ARMC9 ATAT1 ATF7IP AZI2 BAG4 BAG5 BAG6 BBS1 BBS2 BBS4 BBS5 BBS7 BBS9 BBX BCOR BCORL1 BEND3 BICD1 BICD2 BIRC6 BLZF1 BRCA2 BRMS1L BTF3 BTF3L4 C10orf88 C19orf44 C1orf35 C2CD3 CABLES1 CACTIN CACYBP CAMSAP1 CAMSAP2 CAMSAP3 CC2D1A CCDC112 CCDC136 CCDC138 CCDC14 CCDC174 CCDC18 CCDC22 CCDC57 CCDC61 CCDC66 CCDC77 CCDC88A CCDC92 CCHCR1 CCNB1 CCNB2 CCP110 CCSER2 CCT2 CDC123 CDC20 CDK5RAP2 CDKN2A CDR2 CDR2L CELF1 CENPC CENPH CEP104 CEP112 CEP120 CEP128 CEP131 CEP135 CEP152 CEP162 CEP164 CEP170B CEP192 CEP20 CEP250 CEP290 CEP295 CEP350 CEP41 CEP43 CEP44 CEP55 CEP57 CEP57L1 CEP63 CEP72 CEP78 CEP85 CEP85L CEP89 CEP95 CEP97 CETN3 CFAP410 CHD1 CHD8 CIC CIP2A CISD2 CKAP2 CKAP2L CLASP1 CLSPN CNOT1 CNOT11 CNOT2 CNTLN CNTROB COG4 COMMD1 COMMD2 COMMD3 CPAP CPSF7 CREBBP CSNK1D CSNK1E CSPP1 CSTF2T CTNNB1 CTNND1 CUL3 CUL4A CUL4B CYLD DAB2IP DAPK3 DBT DDX54 DEAF1 DGKH DHX35 DIAPH3 DLG5 DNAAF10 DNAAF2 DNAJA1 DNAJC7 DNMBP DOT1L DRC4 DSG2 DSP DTNA DVL2 DYNC1LI1 DYNLL2 E2F3 E2F4 E2F5 E2F6 EFNB1 EIF4ENIF1 EMSY ENTR1 EP400 EPB41L5 EPS15 EVI5 EWSR1 EYA4 FAM120A FAM161A FAM184A FAM193A FBRS FCHO2 FHIP2A FIBP FKBP4 FLII FLOT1 FOXK1 FOXK2 FTO FUBP3 GATAD2A GEN1 GET4 GGA1 GIGYF1 GIT1 GIT2 GOPC GORASP2 GPATCH1 GPHRA GPN1 GPRASP2 GPRIN3 GRIP1 GSE1 GTSE1 HAUS1 HAUS2 HAUS3 HAUS4 HAUS5 HAUS6 HAUS7 HAUS8 HDAC3 HECTD1 HELZ HERC2 HIGD1A HIVEP1 HMMR HOOK1 HOOK3 HSP90AB1 HSPA2 HSPA4L HSPBP1 ICE2 IFFO1 IFFO2 IFT20 IFT22 IFT46 IFT52 IFT54 IFT56 IFT57 IFT74 IFT81 INTS14 IPO8 IQCB1 IQCC IRS4 ISCA1 ISOC1 ITSN1 JMJD1C KANSL3 KAT7 KATNA1 KATNAL1 KATNB1 KCNB2 KDELR1 KDM1A KDM2B KIAA0232 KIAA0586 KIAA0753 KIAA1217 KIAA1328 KIAA1671 KIF14 KIF20A KIF2C KIF7 KIFBP KIRREL1 KIZ KLHL8 KMT5B KNSTRN LATS2 LCA5 LIN54 LMO7 LRIF1 LRRC49 LRRCC1 LRRFIP2 LSM2 LTV1 LUZP1 LZTS2 MACO1 MAD2L2 MAGED1 MAP1S MAP3K7 MAP7 MAP7D1 MAP7D2 MAP7D3 MAPK6 MARF1 MBIP MCC MCM10 MCM3AP MCTS1 MECOM MED1 MED23 MED24 MED4 MFAP1 MGA MIB1 MIB2 MIF MIOS MIPOL1 MIS18BP1 MOB4 MORC4 MPHOSPH9 MTCL1 MTCL2 MTMR4 MTPN MTUS1 MYBL2 MYH10 MYO5C N4BP1 N4BP2 NAV1 NBR1 NCKAP5L NCKIPSD NCOA2 NCOA6 NCOR1 NCOR2 NDC80 NDE1 NDEL1 NEDD1 NEK1 NEURL4 NFATC3 NFRKB NIN NINL NME1 NME7 NOTCH2 NPHP4 NR2C1 NUDC NUDCD2 NUDCD3 NUF2 NUP153 NUP160 NUP37 NUP43 NUP98 NYNRIN OBI1 ODF2 ODF2L OFD1 OSBPL3 PALLD PAN2 PASK PATJ PAWR PCF11 PCGF6 PCM1 PCNT PDCD2L PDXDC1 PDZD11 PDZRN3 PEF1 PEG10 PELP1 PEX19 PHF14 PHLDB1 PHLDB2 PIBF1 PIK3C2A PIK3C2B PIK3R1 PJA2 PKP4 PLEKHA5 PLEKHA7 PLEKHG1 PLEKHH2 PLK1 PM20D2 POC1A POC1B POC5 POLR2A POLR2B POLR2C POM121 POM121C PPFIA1 PPIH PPP2R3A PPP5C PPP6R1 PPP6R2 PRDM2 PRDX1 PRICKLE1 PRKAR1A PRKAR1B PROSER3 PRPF18 PRPF3 PRPF38A PRPF4 PRRC2B PTPN13 PTPN14 PUM1 PUM2 PUM3 PYCR1 QKI R3HDM2 RALGAPA1 RALGAPB RASAL2 RASSF8 RAVER1 RB1 RBBP6 RBL1 RBM20 RBM33 RBM4 RBM5 RBM6 RBX1 RCOR1 RCOR3 RGPD8 RINT1 RNF2 RNF214 RNF216 RNPEP ROBO1 RPAP2 RPAP3 RPGRIP1L RREB1 RRM2 RRP8 SACK1B SACK1H SANBR SASS6 SATB2 SAV1 SCAPER SCLT1 SDCCAG8 SEC16A SEC24B SEC24C SECISBP2 SENP1 SENP2 SFI1 SHCBP1 SHKBP1 SIPA1L1 SIPA1L2 SIPA1L3 SIRT2 SIX4 SLC39A10 SLC4A7 SLMAP SMG7 SMPD4 SMTNL2 SNX19 SNX29 SPAG5 SPATA2 SPATA24 SPATA2L SPATS2 SPC25 SPICE1 SQSTM1 SSX2IP ST13 ST7 STIL STIP1 STK24 STON2 STRIP1 STRIP2 STRN STRN3 STRN4 STXBP4 SUGT1 SUPT6H SUPT7L SYNJ2 SYNM TAB1 TAB2 TACC3 TADA3 TAF4 TAF5 TAF6 TAF6L TAF9 TANC1 TANK TASOR TBC1D15 TBC1D17 TBC1D19 TBC1D2B TBC1D31 TBC1D5 TBCB TBK1 TBKBP1 TBL1XR1 TCF20 TCHP TDRD3 TEX9 TFAM TFAP2A TFDP1 TJP1 TNIP1 TNPO2 TNRC6A TNRC6B TNRC6C TOGARAM1 TOM1L2 TOP2B TOP3B TP53BP2 TRAF7 TRIM13 TRIM24 TRIM26 TRIM27 TRIM36 TRIM37 TRIM41 TRIM56 TRIP6 TRPS1 TSC1 TSG101 TSHZ3 TTC1 TTC12 TTC4 TTC8 TTF2 TTK TTLL1 TTLL5 TXLNA TXLNG TXNDC9 UBE2L3 UBR4 UBR5 UGGT1 UNK URI1 USP53 USP54 USP9X UXT VANGL1 VANGL2 VPS37A VPS52 VPS53 VPS54 WAC WASHC3 WASHC4 WASHC5 WDCP WDR33 WDR6 WDR62 WDR83 WDR90 WRAP73 WWC1 XAB2 XPO5 YEATS2 YLPM1 YTHDC2 ZBTB10 ZBTB9 ZC3H7A ZCCHC3 ZEB2 ZFHX3 ZFHX4 ZHX1 ZHX2 ZHX3 ZMYM4 ZNF106 ZNF217 ZNF281 ZNF318 ZNF362 ZNF516 ZNF536 ZNF609 ZNF703 ZNF830 ZZZ3

Column: EMBJ-38-e101109-s012.xlsx-Centrosome-satellite_comparison-Unnamed_0
Caption: highly connected proteins could play important roles in both organelles (Appendix Fig S7 and **Table EV10**)  Table EV10  Click here for additional data file
Genes (30): CCP110 CEP104 CEP120 CEP128 CEP135 CEP152 CEP164 CEP170 CEP19 CEP43 CEP44 CEP83 CEP89 CEP97 CETN2 CNTRL CNTROB CPAP DCTN1 FBF1 NIN NINL ODF2 POC1A POC1B POC5 SASS6 SCLT1 SPICE1 STIL
